Paper: PMC11117311
Source: Rummagene, which extracts columns of genes from supplementary tables. Genes are given as human symbols even where the study used another organism, and not in the table's order.

Column: oc4c00163_si_002.xlsx-Supplementary_Table_1-Unnamed_3
Genes (364): ABL1, ABLIM1, ABRAXAS1, ADAR, ADNP, ADRM1, AGFG1, AHNAK, AHNAK2, AKAP1, AKAP11, AKAP8, ALDOA, ALMS1, ANKHD1, ANKRD17, ARID1A, ARID1B, ARID2, ARID3A, ARID3B, ARNT, ASXL2, ATF1, ATF7, ATF7IP, ATN1, ATXN1, ATXN1L, ATXN2, BAZ2B, BBX, BCL9L, BCOR, BMP2K, BPTF, BRD8, CAPRIN1, CBL, CCDC6, CDK12, CDK13, CDK8, CDKN2AIP, CDV3, CEP170, CEP250, CEP350, CEP44, CEP78, CHAMP1, CIC, CLINT1, CLIP1, CNOT1, CNOT2, CNOT3, CNOT4, CREBBP, CRTC2, CRTC3, CSRP1, CTTN, CUL4B, CUX1, CYGB, DAB2, DCP1B, DDX17, DDX42, DDX5, DERPC, DIDO1, DMAP1, DYNC1LI1, EGLN2, EGR1, EIF4G1, ELF1, ELF2, EMD, EMSY, ENAH, EP400, EPB41L1, EPC1, ESS2, ETAA1, EWSR1, EYA3, FILIP1L, FKBP15, FOSL2, FOXC1, FOXK1, FOXK2, FOXP4, FUBP3, GABPA, GATA2, GATA4, GATAD2A, GATAD2B, GEMIN5, GEN1, GLI3, GMEB2, GPKOW, GRHL2, HCFC1, HCFC2, HGS, HIVEP1, HIVEP2, HIVEP3, HNRNPA0, HNRNPU, HSPB1, IFFO1, ILF3, INCENP, INF2, INTS12, IRF2BP2, IRF2BPL, IRS2, ITSN2, JMJD1C, JUNB, JUND, KANK2, KANSL3, KDM3B, KDM6A, KHSRP, KIF14, KMT2A, KMT2B, KMT2C, KRT18, KRT8, LARP4B, LASP1, LCOR, LIMD1, LIN54, LMNA, LPP, LRIF1, LUZP1, MAFK, MAML1, MAP3K7, MAP4, MATR3, MAVS, MCM3AP, MDC1, MED1, MED15, MGA, MIDEAS, MLLT10, MPRIP, MRTFA, MRTFB, MTSS1, MYBL2, N4BP1, NASP, NAV1, NAV2, NAV3, NCOA3, NCOA5, NCOA6, NCOR1, NCOR2, NEURL1, NFIA, NFIC, NFIX, NFRKB, NFYC, NPAT, NR2C1, NR2C2, NR3C1, NR3C2, NRBP1, NUFIP2, NUMA1, NUP153, NUP214, NUP35, NUP42, NUP50, NUP98, OGA, PALLD, PAN3, PAPOLA, PARP4, PBX2, PCF11, PDLIM1, PDLIM2, PDLIM7, PDZD2, PEAK1, PELP1, PHACTR4, PHC1, PHC3, PHF1, PHF12, PHF21A, PKP3, PLEC, PLEKHA5, PLIN3, PLRG1, POGZ, POM121, POM121C, POU2F1, PPP1R12A, PPP1R12B, PPP6R2, PRR12, PRR14, PRRC2A, PRRC2C, PUM1, QKI, RACGAP1, RAD54L2, RAI1, RANBP2, RAPGEF2, RBBP6, RBFOX2, RBM10, RBM12, RBM14, RBM15, RBM27, RBM4, RBM47, RBMS2, RC3H2, RERE, RFC1, RFX1, RFX5, RFX7, RIPK1, RPTOR, RREB1, RRP1B, RSBN1L, RSRC1, RUNX1, RUSC2, SALL2, SAP130, SAP30BP, SCAF4, SCAF8, SENP5, SETD1A, SF1, SH3RF1, SIN3A, SIPA1L1, SIX4, SLC25A46, SMG7, SMTN, SNRPA, SON, SP1, SP2, SPART, SPEN, SPICE1, SPTBN1, SRRM2, SSBP3, SSBP4, SUGP1, SUN1, SUPT6H, SYNJ1, SYNPO, TAF4, TAF6, TAF9, TAF9B, TASOR, TBC1D10B, TBL1X, TCF12, TCF20, TCF3, TCF4, TEAD3, TENT2, TET3, TLE3, TLE4, TNIK, TNRC6A, TOB1, TOB2, TONSL, TOX4, TP53BP2, TPR, TRIM24, TRIM33, TROAP, TRPS1, TTC28, UBAP2L, UBN1, UBQLN2, UBR5, VCPIP1, VEZF1, VIM, WAC, WDR13, WIPF2, WNK1, XRN1, YAP1, YEATS2, YLPM1, YTHDF1, YTHDF2, YTHDF3, ZBTB20, ZBTB21, ZBTB33, ZC3H14, ZFR, ZHX1, ZHX3, ZMYM6, ZMYND8, ZNF106, ZNF148, ZNF185, ZNF207, ZNF281, ZNF318, ZNF362, ZNF384, ZNF462, ZNF512B, ZNF532, ZNF592, ZYX

Column: oc4c00163_si_003.xlsx-Supplementary_Table_2-Unnamed_3
Genes (44): AGFG1, AHNAK, ANKRD17, ARID1A, ARNT, ATF7IP, CNOT2, CRTC2, DERPC, DIDO1, EMSY, FUBP3, HCFC1, KRT18, MAP4, MGA, NCOR1, NR3C1, NUP214, NUP98, PDLIM1, PDLIM7, PEAK1, POM121C, PPP1R12A, PRRC2C, RANBP2, RBM12, RBM14, RBMS2, RC3H2, SAP130, SF1, SNRPA, SON, SPEN, SRRM2, TBC1D10B, TLE4, TNRC6A, ZFR, ZNF512B, ZNF532, ZYX

Column: oc4c00163_si_004.xlsx-Supplementary_Table_3-Unnamed_2
Genes (13): ACO2, CS, DLST, FH, IDH2, IDH3A, IDH3B, IDH3G, OGDH, PDHA1, SDHA, SUCLA2, SUCLG1
